Source: Rummagene, which extracts columns of genes from supplementary tables. Genes are given as human symbols even where the study used another organism, and not in the table's order.

Genes (169): SLC17A1, EXTL2, RAB43, NTSR1, CDHR3, SACK1H, PCDHA9, KY, TIGD3, VSTM2A, KCNJ11, PCDHB10, TXLNA, SLC13A2, TEDDM1, ARSJ, GRIK3, KCNB2, ST18, SNTN, TMEM171, PCDHGA9, CCL28, FOXE3, DRD1, EFNB3, OTX2, ABCB11, ODAD2, ISLR2, TRIM9, LYPD1, RFPL4A, NFYC, AMD1, ZDHHC11, GDF2, GLRA2, NHSL1, AMER3, NLRP14, TOX3, C2CD4B, TTBK1, AEN, GIMAP4, LRCH4, CRYBG2, RFLNA, CFAP45, RCAN2, SLC35C1, ZDHHC9, POM121L2, TMEM8B, CHRD, ASPA, KRT27, SERPINB13, COL24A1, ELOVL1, PPP1R18, ACTA1, SFMBT2, CHKB, ETFRF1, TG, FZD5, FOXB1, TSPAN10, UBA3, SALL3, ACTR3, CBY2, IGLON5, NHLH2, OPRK1, ENPP7, RFX6, ANO5, CXCR6, SNPH, ADAMTS15, ZKSCAN2, ITPRIPL1, MBD3L2, SRSF1, NOVA1, ROR2, GPR101, ACTC1, NPR3, ELFN2, PDP1, PLIN4, GCM2, PIP4K2B, GAS7, CDKN1C, MS4A7, SPAG16, CCDC78, GRIA1, GPR39, PTP4A3, KIRREL1, ZFP1, RGS13, HRH3, CMYA5, CHML, SVOP, SSTR1, MCFD2, MYF5, NEUROD6, SLC6A2, OMD, MEPE, GPR62, CD160, SPDYA, HMCN1, FAM181B, TNFRSF9, AXL, LRRC18, SYNGR3, UGT2A3, COL4A4, IL1RN, MAX, RPGRIP1, PNMA8A, CLEC6A, TMEM207, NKAPL, GPR139, LCLAT1, CILP2, GSTZ1, SSTR3, NLRP12, SLC1A7, PCDHB4, C1QTNF1, ENPP6, MYADM, ATP2B3, KCNA4, CCNA1, MYL1, MYH7, IL17RD, PDZD7, AVPR1B, CECR2, VSX1, CNIH3, HCRTR1, OPRD1, H1-3, IL17A, CIMIP2A, RXFP4, MCC, COL2A1, ODAD3, GNAT3
Column: Table_11.xlsx-Sheet1-Unnamed_4
Caption: H3K27cr were enriched in three gene sets regulated by SIRT6 ( Figure 5A and **Supplementary Table S11**)  Click here for additional data file

Genes (378): B3GAT2, SIK1, ZAP70, ZFP36, PPP1R3G, TAGLN3, RASSF7, SEMA4G, NOXRED1, NRIP3, STC1, CPZ, RSPO3, STXBP5L, VSTM5, PAX9, MZF1, USP29, TPH2, BTBD16, SH2D5, CSRNP1, ORC1, TREML2, NEFM, ALOX12B, SLC14A1, CD180, SULT1E1, AGTR1, RAMP3, TNF, TESC, IL12RB1, GFRA3, TEKT1, SLC17A7, LPAR5, TCHH, NR4A2, SAG, NODAL, GARIN2, PLOD2, E2F7, TGM3, IGSF23, SLC22A4, SLC3A1, NUP210L, SYT8, BEAN1, TMPRSS13, CENPE, NR1I3, IGLON5, NRG3, FOSB, PALM3, ICAM4, LPAR2, CYB5R2, HSD17B1, PPFIA4, PAK3, BAAT, FFAR2, NR1H4, CAPN9, FOXF2, CHRNA2, AXDND1, SV2C, HSPA1A, GAL3ST3, GPR176, DAZL, TBX1, ADCY8, PANK1, NELL1, MDFI, DAB1, NEIL3, CAMKV, LEFTY1, MGST2, ARL4D, S100A8, PPARGC1A, OLR1, GRHL3, SLC5A5, LRRC3B, PLK3, MCMDC2, PCBD1, SEBOX, XRRA1, CDH24, FBXO47, MISP, SLA2, RELL2, IHO1, DEGS2, CAPN11, BACE1, MUCL1, CCDC106, PLEKHH3, GPAT2, SH2D7, ZFP92, DYRK3, IMPG2, ADAMTS9, PDXK, OVOL1, SPATA17, SORBS1, ESR2, PSD2, USP50, SLC22A1, RASD1, SEL1L2, EFCAB11, MALL, FBXO41, KLK11, AQP9, GOLT1A, VPS37D, HTR4, EVPL, FCHO1, PPARA, PROZ, CD79A, IFT122, IL1RAPL2, LMAN1L, CADPS, PDE11A, KIF9, TFPI2, GPR85, ECT2, NUGGC, RCOR2, PDZD7, NHS, ZGLP1, EMILIN3, FGF20, SRXN1, KLHDC9, WNT2, INSYN2B, CRP, GDF6, PRKAG2, RSPH4A, PTGS2, KRT5, LYPD1, NR4A1, MLPH, DACH2, VSTM2A, PABPC1L, KCNV2, SCEL, ALDH8A1, CD300E, ELF3, NUP62CL, SYT12, H3C8, ATCAY, TOX2, DISP3, MAB21L1, ATF3, OTUD7A, AMD1, ASGR2, ALOX15, SAMSN1, HSPA1B, VEPH1, PBK, FIGN, CASR, PCDHAC2, DDC, KIF18B, GINS2, HMGA2, CCL7, TC2N, FETUB, RUNDC3A, SELE, FOLR1, MYBPH, CNN1, CXCR3, CRABP1, SLC5A3, MAFF, EVI2A, DLX1, KLRG2, ADH7, F7, IMPACT, VAX1, FOXP3, RAB17, MPPED2, ADAMTS8, S1PR5, TGM4, TEX11, CD244, APOH, GGT6, VPREB3, SERINC4, GALNT3, TNIP3, ST8SIA2, KLRK1, COLEC11, GABRQ, KCNAB3, TNFSF18, NDST3, KCNU1, NRG2, PCSK1, SBK3, RNF208, TMEM200C, CYP26B1, DOC2A, CCR3, RYR2, TINAG, KRT18, TLL2, SPATA1, TRANK1, HPCA, LIN28A, E2F8, SOCS3, CD4, ZDBF2, ANKRD33B, KRT12, COL2A1, MAGED2, ANGPTL4, SLC7A11, COL24A1, GDAP1L1, CFAP69, GSG1, RPGRIP1, PRRG4, SEZ6, PLAUR, ADAMTS18, SPATA45, MMP24, FOSL1, GPRC5A, IRS2, KRT8, ARHGAP8, CATSPER4, MZB1, HSP90AA1, MIS18BP1, RTN4RL2, AMDHD1, REC114, ANKRD55, SMIM5, RRH, IL1RN, CDH4, MFSD2A, ETNK2, RAB38, TMEM82, GAL3ST1, TDRD6, SYTL5, LAMC3, FAR2, ADAD2, CD247, ESCO2, RHOF, TECRL, CDHR5, SLC16A8, FGF16, NCAPG, CNTNAP2, MRGPRG, SOCS1, EGLN3, PINLYP, CRMP1, SIM1, PADI4, BDKRB1, NPAS4, CXCL11, ANKRD2, FAM222A, DYRK4, ADAMTS16, FOS, STK32B, ALPL, PAPPA2, EXOC3L4, CREM, SOX11, AVIL, SLIT1, HAS1, CCIN, KISS1, ACKR4, CSPG5, NLGN1, SPSB1, KIF15, ITIH4, NTS, SLC18A1, GJB1, AGT, CLEC4D, ARHGAP26, ZFP37, PHLDB3, GPR141, CTXN1, RAB42, GRIA4, DPF1, RNF43, SACK1F, ELAVL3, ASS1, PRR18, COQ10B, PGLYRP1, GDF5, ZBTB32, NR4A3, TMPRSS9, DDIT4, HPX, AK5, S100A7A, PPP1R42, OTOGL, SPATA9, MAPK8IP2
Column: Table_11.xlsx-Sheet1-Unnamed_5
Caption: H3K27cr were enriched in three gene sets regulated by SIRT6 ( Figure 5A and **Supplementary Table S11**)  Click here for additional data file

Genes (293): ZNF423, ITGA2, ITGBL1, HRCT1, SUSD1, SULF2, MYL11, ESPNL, RAB6B, GRIN2A, ADRA2B, GLT8D2, TXNDC8, LDHC, ALX4, RBP4, FOSL1, ADAM22, CCDC150, FMOD, TXLNB, LVRN, DCX, ZDHHC19, E2F8, COL22A1, TMPRSS7, PDE1B, PCDH17, MGP, MEOX1, CKM, TNFAIP2, MYZAP, KCNJ10, SPARCL1, FGF12, BCHE, PLEKHH1, PCDH15, PCDH1, RNF227, FAT3, SRRM4, LEPR, CMKLR1, RAB40B, VSTM2A, FAR2, TMEM200A, PLEKHA6, NUGGC, DYNC1I1, AHNAK2, ARHGDIB, RNF112, ST3GAL6, EFCAB6, CACNA1S, CXCL14, PDGFC, DOC2B, SYT7, AFF2, H3C15, GP6, COL11A1, CACNA1D, RNASE10, MYOZ1, SMPDL3B, DLK1, CCDC190, SP110, STAP1, OTULINL, AIF1, VIT, DIO2, PLAAT1, DPP6, ADAMTSL1, NFE2L3, ICAM5, GPC3, P2RY14, MN1, ANKDD1A, REG4, ASPN, MEOX2, MGLL, LOXL4, COMP, IL12RB1, ARHGAP44, B3GNT5, NKAIN1, IL9R, IP6K3, FAM241A, PPP1R1B, DISP2, LNX1, CSF2RA, SOX7, LONRF2, DSP, SDS, CALCRL, CPXM2, SERPINE2, SLPI, GPAT2, GRIN1, ITGB2, SHISA2, MGAT5B, INPP4B, LMOD2, SPAAR, SRPX, CELA2A, ILDR2, CACNA1G, GATA2, PYGL, ALDH4A1, TCAP, KCNQ5, LGR5, DNAH17, CAVIN4, CHAD, DLGAP5, NME4, MYOT, SLN, DRAXIN, ST6GALNAC1, SLC4A5, PCDHB9, XIRP2, COL1A2, RASSF7, TMEM26, ADGRD1, UPP1, PLA2G4C, TRIM29, NPL, DGKG, KCNE4, ABCG5, CFTR, CHST15, RGS3, MYF6, SYT14, HSPB8, TMEM119, COL8A2, TNC, LACC1, KSR2, SGCD, KCNC2, TRABD2B, ASF1B, TSLP, LRRC46, GLRB, NPC1L1, SLC24A2, P2RY2, TUBA1C, TRDN, ADH7, LHX9, TSGA10IP, THSD7A, MYBPC2, MYH4, ASB10, SCO2, CLEC3B, THY1, ELOVL4, CDC42EP3, PPP1R3C, AHRR, IFITM1, HSD17B14, TIMP4, CD248, KLRD1, LRRC15, ST14, UNC13C, EFR3B, MEF2C, FGFR2, COL14A1, PKP1, SBSN, ABRA, SORCS1, CACNB2, IRX4, RGS8, B3GALT5, TACR1, RYR2, HPSE, SYT15, SLC17A8, FSCN3, PRIMA1, UGT1A5, SV2B, LMTK1, INMT, DKK3, KERA, SDK2, ALAS2, POSTN, MYOC, CLIP4, CLCA2, COL6A3, RNASE6, PLXDC1, CST6, PDGFRA, CCL11, SMPX, SCN2A, PPP1R3B, CLIC5, TMEM266, GUCY1B1, ADRA1D, PEAR1, MPZL2, TNMD, TSTD1, PPP1R3D, VPS25, TNS1, CNTF, TMDD1, SCML1, EPS8L1, MYO16, THBS4, SEMA3G, MUSTN1, LRRC9, PRG4, MGARP, CHRNA9, ANGPTL7, TAS1R2, ESPN, KCNAB2, CCDC122, L3MBTL4, VAT1L, CACNA1H, SOAT2, CILP, CCN5, APOD, SLIT3, LCK, SULT6B1, GRAP2, TMEFF2, HJV, H2AC16, BTC, SLC24A1, SNCA, ARHGAP30, VWA3A, PVALB, C8G, MYRIP, SEMA3C, RORB, TRPM2, HS3ST1
Column: Table_11.xlsx-Sheet1-Unnamed_6
Caption: H3K27cr were enriched in three gene sets regulated by SIRT6 ( Figure 5A and **Supplementary Table S11**)  Click here for additional data file

Genes (1078): LURAP1, NANS, C1QL3, BCO2, H2AC25, UBD, NOD1, UGP2, TRPC1, SCEL, SERPINB12, SETDB2, CNNM4, NAALADL1, CDC6, SLC25A35, ASPN, DDIAS, SNAP25, MTHFR, PNPLA8, MERTK, GDPGP1, GRHL1, NDRG1, OXSR1, OVCA2, CD68, RGS9, DPP4, RSAD1, HEPHL1, GPR180, UBE2D1, FBXL19, TRIM59, FANCD2, RGL3, LGR5, SLC24A1, PRDM16, BMPR1B, ADAT2, MRPS30, TERF2IP, CACNG5, CEP112, HECTD3, EARS2, FNDC7, TULP2, CASQ2, TK2, TPO, MCCC2, ERICH4, GSPT2, GEM, METTL18, NRN1, TADA2B, TEK, TIAM2, CTSS, SRL, MARK2, MAP6D1, NAALAD2, USP26, DNAH2, GTPBP10, PRSS35, DYNLL2, E2F7, CD247, PNPO, ASCL2, KHK, RTL4, MMP10, MRPS22, STRA6, ZMYND19, ICMT, FILIP1, TSR3, LYPLA2, KCNQ5, VSNL1, NALF2, MYO18B, ELF4, HIGD1B, SVIP, KCNN1, METTL25, NPHP3, TUBB2B, FAM89A, SDR42E1, THAP3, LILRA5, GPR173, TFCP2L1, NTHL1, CILK1, NEFM, LHX6, GIMAP8, VAV2, PRMT1, PCDHAC1, HUNK, TMEM126B, NSUN6, OTUD7A, MOV10, RAC1, EPHB1, TRIM39, UBXN4, CMC2, ACTRT3, MYO3B, LPAR2, DBF4, ZNF496, PRMT9, SLC12A7, GNG8, PYY, SNPH, UNG, MYO5B, ESM1, PPM1B, PSMD3, TBX1, DENND4B, SETD4, CTSZ, SLC18B1, CENPN, CDCA3, ADGRG6, PHKA2, MAP10, CRISPLD2, COL1A1, FGF17, PLXDC2, CD3D, FANCB, NFKBIL1, MAFB, CLP1, ATOH1, CREG2, SYT17, EPS8L2, TMEM71, DLK1, CDK18, KXD1, ERMN, FASTKD3, GEN1, PLPP6, SHROOM1, HSD17B6, ADAMTSL4, ADAT3, IDH3G, CCDC117, SYT3, CNNM1, COL27A1, IPO9, TMEM25, DAAM2, XRCC3, PVALB, TMEM63A, TAMM41, EEPD1, DTNA, GPLD1, ACOT11, MTHFS, PDZRN3, AOX1, SLC35G1, SERGEF, ZDHHC8, PXYLP1, KLK14, RPH3A, SVOP, SH2D4A, LARGE2, ANKRD39, PROX2, KIF4A, ITGAX, RARA, FCGR2B, CD74, CNN3, CR2, MSR1, HAUS4, GLIS3, IMPG2, ITGA7, DACT1, TMEM158, PCBP3, SLC66A3, CCL4, NPAS1, TMEM121B, GPR75, ACAD8, SF3B3, RFTN1, MYO1H, ELOVL7, SLC39A13, CCR1, RALB, GABBR2, AGMO, SPMIP9, CCDC18, ERG, GID4, STK31, CCL7, CCDC120, TM4SF4, ARHGAP20, PLVAP, TIFA, TRIM7, FZD8, CIMAP1D, TECRL, CXCL11, PPTC7, H2BC9, ZDHHC1, ARL16, GYPC, RGS5, TICAM1, NHEJ1, USF1, YEATS4, RSPH9, SLCO2A1, KLF4, C1QA, AARD, CCDC159, TAF11, FCHO1, PRR5, CDYL2, CHST7, TAB1, EHBP1L1, SENP1, IRF4, MTERF4, LIMA1, PINK1, GABRB1, CFAP74, KNCN, RASSF5, GPR149, SKA1, DNAH3, PTPRC, FSIP2, WDR25, GJC2, SLC25A45, WBP1, TNNI1, TOM1L1, DUSP7, FLVCR2, SLC24A2, REP15, ECSIT, ITGB4, VPS37B, SH3BGRL2, WDR5, ARFGEF3, SHQ1, DLGAP3, ALDH1A2, CDCA7, PRSS27, KLHL15, MMP3, SRPX, CABLES2, FOXR2, TMEM175, GDPD2, PSMA8, IGDCC4, CCDC57, CD72, ZSWIM8, ASB4, ARHGAP19, HECW1, AEBP1, SUPT7L, FGD4, LMO3, TMPRSS9, NQO2, LAT, ADSS1, CPM, GDF9, PDIA5, UPF3A, PLD5, RWDD3, PPP1R3B, GPN2, FCGR1A, STX17, CIMAP1B, ENPEP, SERPIND1, SH3GL2, KY, DMAC2L, TYROBP, PECR, LRRC75A, ACOT6, DNASE2, KCNK13, ARHGEF19, TMEM115, ACP3, DDIT4, MLLT6, RAB11FIP2, SLC6A15, LRPPRC, ABLIM2, C1QTNF4, TEPSIN, TRNP1, BAIAP2L1, TAF6, DHX40, FIBIN, CD24, B3GALT5, NUP43, AFG2A, NNMT, NR1H4, TRPV3, SERTAD4, CCNF, CYS1, DPF3, FEM1A, ING2, RIN3, ENO3, LRRIQ1, CD37, PLCB3, CBFA2T3, MAG, ENPP1, RBM6, MIB2, BRF2, PYCR2, SLC38A5, FAM43B, OAF, SPATA2L, GRIA1, TMEM119, COL6A6, PLAU, EFHC2, BEX1, THAP12, UNC13C, SMS, KCNE4, ZCCHC3, CCL22, SLC22A12, ESCO2, ISYNA1, ART3, PHRF1, EPS15, ENTPD1, SHANK1, ABCC9, UNC13D, GAREM2, CELSR2, TBX22, NBR1, NHSL2, PSMB9, NAPRT, CLDN15, H1-1, LAMB2, BMPER, CROCC, PELP1, PAPOLG, CLEC7A, GTF3C4, DNAJB8, CD5L, DOCK6, SEZ6L2, PIK3CB, LIX1, ALOXE3, SLAIN1, FBXL22, SLC6A9, TUT4, ERO1A, SFRP4, LBP, SLC25A18, SH2D4B, PRMT6, XRCC1, PPM1M, USP51, FSD1L, CNMD, GUK1, CXCL10, PTPRH, YBX3, PDE9A, AKAP14, RPS6KA4, FGFBP3, MBP, INAFM2, PKP3, CAPN6, COL20A1, SLITRK6, SLC12A5, DENND2B, PIGL, FRS3, SH2D5, NPY, KLF11, MCTP1, CHGB, SLC12A9, SLC23A3, UNC13A, UBA5, FHOD3, PROB1, CISH, ACRBP, RIDA, M1AP, STX7, UCK2, SMYD4, LOX, SPRED2, STMN2, GCNT7, TMEM37, MTRF1L, DENND1B, CUBN, NR1H3, WDR31, RABGAP1, RNF24, CACTIN, ARHGEF39, INMT, RIPK2, RPUSD4, TIPIN, TMEM69, RIT2, STAT5B, SSC4D, PTPN20, REPS1, HORMAD2, PLEKHG4, MYD88, APOBEC1, H2AC11, HHIPL2, MRPL41, MSANTD1, TBPL2, ZNF235, TPPP3, MOBP, MRI1, EDN3, SAXO6, PTGDS, TRAF1, OBSCN, TIMP1, PRR18, ALDH1A3, BEND3, IFIT1, KNDC1, EFCC1, PCDHGA3, KLK6, ENO2, AIG1, ROBO1, TBC1D14, DAZAP1, CLN6, SAT2, GBX1, AQP4, FAM220A, GFAP, PACRG, UBE2QL1, RABL6, SORBS1, FAM117A, DNAJB1, P2RY6, GGCT, OSBPL7, BUD31, TMCO4, FYB1, ST18, TRAF3IP2, RAMP3, HFE, IL1RN, BCL9, ANKFY1, KRT73, SDF2L1, LRATD1, ASXL1, CYBA, FKTN, AGAP2, CDK20, YJU2, MTMR9, WRAP53, CXCL9, TBC1D17, HRAS, RFX2, RHEBL1, TMEM17, KIF15, CMTR2, GPR162, CDYL, SYT9, RGS11, OAS2, CMTM8, GTF3C2, EBF4, MIGA2, SPSB4, ZBTB3, TMEM98, LRRC25, PRAMEF12, GALNT15, PDHX, GAS1, NASP, CRISPLD1, SLC16A1, HBS1L, MAGT1, CNKSR3, HEXD, KCTD5, DPP10, KCNC2, DDC, MAPK13, VSTM4, KDELR3, TNC, POLR3G, XYLT2, DGKQ, COPS7B, DTX1, ELOVL2, CDC42EP2, NDNF, ATP8B2, NRDE2, METTL13, SLITRK4, PLEKHA8, CYP46A1, SYT15, MOG, TTC38, PPP3CC, TSPAN11, INHBA, BMP2, MYO7A, PAQR8, AFF3, GTF2H3, TMEM151A, PIRT, MEX3A, SV2C, KLC2, TBC1D10C, LAIR1, EMC10, TGFBRAP1, SPATA21, PATZ1, SPOCK1, PPIG, RASA4, SORL1, KIF26B, PILRA, MYZAP, PARP14, ISG20L2, PLAAT3, CREM, PET100, NRAP, UBALD2, GPR21, WDR77, USP49, SLC27A6, SLX1B, SYTL5, MUTYH, CDHR2, PCP4L1, SCRT1, POF1B, METRNL, CEP131, P2RY2, AMIGO3, ARHGAP45, CERS1, WNT4, ABRA, PDLIM2, ASPA, LRIG3, DCAF12L1, ATP6V0A2, TXNRD3, LAPTM5, UBQLN2, PTPMT1, PFDN6, RNF128, SNX8, CACNA1B, MAML3, STK11, ANK1, ADRB2, GP1BB, COL14A1, GPR37, ADAM12, CYP1B1, AGT, KLK8, CDC25B, KNTC1, LMNTD1, PLTP, ARHGAP23, OPALIN, NEXN, TSPAN2, DOK7, ENPP6, WDR24, SMO, PLEKHH3, CRHR1, CD274, MANF, TMEM40, HPX, ARL13B, LZTS3, CD109, OIP5, DOK5, ABCA7, NOL4, TBC1D8, TBC1D16, SELENBP1, DROSHA, PLA2G4C, MEGF10, AHNAK2, PPP1R1A, FMO1, OSBPL5, DBNDD1, ANKRD54, SAC3D1, PLCH1, ASF1A, TMEM132E, KBTBD2, FOXH1, ACTA2, NADSYN1, LRFN5, BBS12, GLIPR1, MBLAC1, ERCC6L, MGST1, NLRC5, BMP5, CCNA1, TOLLIP, NUAK1, SHC3, CPA4, SLC10A3, SLC6A13, LDLRAD3, SYNJ2, MMP12, NT5DC3, EXOSC5, IKZF4, DPH3, TRIM47, EMX2, H1-10, FAM110B, PSTPIP1, IER5, RNF187, EFNB3, SRRM3, PIF1, CAPN10, TENM2, CX3CR1, ZFYVE27, WASL, HPGD, TMEM50B, ATP1A3, TRMT2B, APOE, MPZL2, PCDHA9, LIPT2, DNAJB5, CYB561A3, PPFIA3, YAF2, GGT7, ZPR1, FAM216A, NPHP4, LURAP1L, HEBP2, GRPEL2, NRG3, TREM2, EPHB6, FANCF, GPRIN1, CCSAP, PTPN7, SLC13A5, GJB1, ADGRE1, MAP4, ARMCX5, SYNPR, HYAL1, TRIM21, LAMA3, FGGY, TIE1, TIRAP, MRPS24, POMGNT1, SYT13, C3AR1, CHRM3, PML, SMG1, TAS1R1, PDZRN4, MMP9, B9D2, ZBTB33, DCAF12L2, B3GALT2, SLC10A1, ADAMTS19, HEMGN, ACER2, POGLUT2, CRIP2, SRSF12, KIF3C, SHPK, SCN5A, HARS2, HMCN1, GRIP2, RSAD2, GINS1, PUS3, KCNK3, GSTO2, VTN, PFDN2, NKD1, TTLL9, PPFIBP2, RNF183, SPOCK2, MAOB, DNAAF5, MILR1, NXF3, POMT1, SMIM11, PLAG1, CCDC184, ZAN, DUS1L, SP4, THUMPD1, RPS17, CFP, SPI1, IFT25, SYNM, USP4, AOC2, TRPM6, VWCE, GABRG3, ARHGAP5, SUSD5, TBPL1, INPP5A, NECTIN2, PKDCC, ADAMTS12, BPIFC, USP35, RING1, PHACTR1, MBOAT7, CERS3, FAM151B, C1D, OPRL1, PDGFRL, ALDH3B1, QRICH2, DBN1, SEC63, LRRC15, UTP3, HSPBP1, AKIRIN2, TMEM120B, STMN4, MBD3, TMEM59L, SLC29A2, PAFAH2, CSDC2, IGF1, TLR6, CDS1, QSER1, MELTF, MLC1, HSFY2, MPPED1, POU2AF1, POLL, MFAP5, ARMC3, MTFP1, CCN4, S100A4, PCDHB3, ACOX2, CCDC71, TAF12, ATP10B, CUL9, RECQL4, KANSL1L, A2M, MAL, RASGRF1, ENPP3, CHID1, PRODH, GAS2L2, FAM107A, LIPH, EFHD1, TRPM4, CAMK2N1, C1QC, SLC5A6, GOSR2, CD53, NEK10, EXTL1, CELF5, PEX5L, PRKCZ, TMIE, MLPH, XAF1, IL7R, SH2D2A, LIPE, NEK3, TMEM26, ARHGEF17, HCRT, SLC5A1, DUSP4, TPST1, ST14, MMP11, KAZALD1, CLMP, MYBBP1A, ADA, TRIM36, MYLIP, SGMS2, WDR72, PRRT3, NAGLU, MC1R, TAF3, GDPD3, PLEKHN1, CNTN6, LDLR, CCDC51, LYSMD4, XPNPEP3, ELAC2, HGH1, STARD8, KLF12, JAKMIP3, TAC1, HDX, GLT1D1, NAA10, MEGF8, RAI2, POU3F1, CDCA5, KLHL8, STK11IP, ATP13A5, APOL6, GPATCH3, LSM1, STK36, TMEM182, MRAS, PMS2, CCDC158, DRAP1, NRIP3, DKK3, BBS10, KSR2, VASH2, JRKL, NAT2, SLC52A3, MPST, ZFYVE9, LPAR1, SLC6A4, DOCK8, CYSLTR1, OASL, ERCC2, ABHD14B, LYPD1, WDR53, SLC27A3, DUT, SOX13, CYBB, TTN, FMO2, MROH5, ARC, FNTB, EMC9, NSRP1, C1QB, CD2AP, STON2, RXFP3, GPR150, KIF24, SLC43A3, TINAGL1, HEXB, FBXW8, MRPS26, VCPIP1, TMEM231, KCNMB4, NYAP2
Column: Table_8.xlsx-Sheet1-Table_S8_The_genes_induced_by_IR_fold-change_2
Caption: on the promoter ( Figures 3A, B , Supplementary Figures S4, S5 , and **Supplementary Tables S8, S9**)  Click here for additional data file

Paper: PMC9353715 (part 2 of 7)
